Source: Rummagene, which extracts columns of genes from supplementary tables. Genes are given as human symbols even where the study used another organism, and not in the table's order.

Genes (317): CRISPLD1 GPATCH2L NLGN1 EVA1C BSCL2 AK5 SMAD4 SNORC ETS1 SIGIRR CPNE6 PPFIA3 NANOS3 MAVS CARNS1 CAMK2B SPMIP6 SNCB BBX RO60 SPARC BGLAP LDLRAD3 CALB2 TMEM130 NONO PRRT1 TMEM91 TSTD1 GSTM5 FAAH FN1 ZDHHC20 CALY SOHLH1 GJC2 ZACN EPHB6 NICOL1 DNAAF1 MAL NTN1 HYCC1 CABP1 NPIPA7 CRLF1 CPNE5 ADIRF SLC25A48 IZUMO4 MYBPC1 MPZL1 RPS17 NUDT14 COL4A2 TMEM151A NPY LY6H MTCP1 DYNC1LI2 DPYSL3 CLEC2L NUSAP1 NTSR2 NPM2 MT-ATP8 SOX4 CRACD HPCA PDGFRA TIMM23B LTC4S MT1M NPFF MAP1LC3A CSNK1A1 SELENOM HPR RBP4 DDR1 LGI3 MYO18A P2RX7 ADAM17 LGI4 CA11 GNB4 SCX CANX ANKRD24 TUBA4A LBH ARHGDIG VWA5B2 PPP1R14A DTNB POLR2I PCP4 PRODH H3C15 PTH1R SYT5 LHFPL4 CHCHD10 FTO SLC27A5 SOCS7 NID1 NECAB2 C19orf81 LRP3 HHATL SPACA6 PRCD PPP1R1A H3C14 GALNT8 PLPPR3 YJEFN3 COPA C1QTNF4 CES4A HEPN1 BRICD5 IGFBP5 TAGLN3 GNG3 TRAM1 VCAN FXYD1 PTGDS RNF208 DDX6 CDYL RASL10A CCNI2 FSTL1 KLK6 UCN SERPINI1 COL1A1 PLAC9 PHYHD1 PDIA2 MOBP SERINC5 FABP6 KCNH3 WDR3 SOX6 CDH11 AIFM3 RUNDC3A MLXIPL TGFBR3L WFDC2 EIF4B MT1G SYN2 EEF1A2 H2BC18 MUSTN1 H3C13 CA4 TNPO3 ASPHD1 FTCD TUBA8 COPS9 GABRD BCL11A PRKCZ FXYD7 TNC NEFL CCK MT-ND4L TCEAL6 GDA CLEC3B COL4A1 PACSIN1 H3C10 CKB COX7A1 CAPN3 HNRNPH1 LMNB1 FAM131C LCNL1 SMAD1 TNPO1 SLC17A7 ENAH PHYHIP OPALIN CD93 PRSS3 RBP7 HPCAL4 CLDN10 VEGFA CEMP1 SYN1 TRIP12 MMP16 RBBP4 ZNF532 FEM1A NAMPT CARMIL2 ATF7IP SLAIN2 PI16 IQSEC3 RHBDL1 HRAS LAMC1 NRGN SCN1B PNMT MMP14 CHRM1 NDUFA3 LIN7B RGS20 PLCH2 MRPL41 TNNT2 KCNJ4 PVALB GJB6 LUC7L2 GP1BB GDF1 MATK NKX6-2 RIIAD1 PRKCG ITPKA H4C14 CATSPERZ ASPDH CXCL14 RASAL1 DMKN PTPRZ1 SRGAP2B PNCK S100A1 TMEM125 SRGAP2C PLD4 GRIN1 BEX5 H3-3B CHGA SLC12A5 GALNT17 CORO6 FABP3 ADAP1 TNNT1 HBQ1 ABHD2 CEND1 LHFPL3 TTC9B C16orf89 SULT4A1 SLC8A1 LCN12 ABCC8 S100A13 CD44 PCDHGA3 COL3A1 MT3 RPRML SST G3BP1 FBXO2 CYP46A1 RTBDN ACTR3 PXDN RAB3A HYOU1 ZGLP1 VSNL1 DOC2A TNFRSF6B RAB26 FAHD2B HP1BP3 HAPLN2 ZEB1 SAP25 MAG MYC CRYM MTPN CORT ST8SIA3 PPP1R1B RELL1 TMEM235 COL1A2 BOK SMIM45 TMEM160 SNCG H2BC15 RBFOX3 H2BC26 MYH7B TCF12
Column: mmc2.xlsx-Sheet1-Table_S1_Differentially_expressed_genes_between_High-MPZL1_group_and_Low-MPZL1_group

Paper: PMC11176650
